Gene lists read by software from the paper's tables and supplementary files (Rummagene). Names were converted to human gene symbols, whatever the organism studied; row order is not kept.

Genes (1044): ITGA10, LSM6, NUDT9, LRRC45, ATP5ME, FBH1, DDX55, MRFAP1L1, GTF2H5, MST1, ZNF3, RABL2B, PRIMPOL, TSPAN10, IL27RA, ZNF619, MTIF3, MYL6B, BLACAT1, CCDC159, CSTF3, CCDC14, CAPRIN2, OXSM, AVEN, CCDC142, CPOX, NDUFAF2, WNT5B, UQCC2, POLE, THTPA, DSCC1, ZNF761, MTHFSD, TAPT1, AASDH, HNRNPH3, ZNF652, D2HGDH, SMC1A, LAMP1, DHFR, MARCKS, LRSAM1, CCDC93, ACTR3C, MZF1, CLK2, DENND2B, TMEM218, FANCC, FAM234A, BFSP1, ASPSCR1, LZTR1, ZMYM3, PIAS4, DPH7, DALRD3, INVS, STK11, RPA3, ERCC2, CCDC127, COPS7A, CRABP2, TIGD5, NUDT17, CCDC34, ZNF341, PRDX6, BOLA3, ATP5PD, NUDT1, CLDN18, CIAO3, SLC16A13, TSPAN31, SF3B6, HMGN1, RNF187, XRCC3, POGZ, TMEM68, PRSS33, MSL1, DPM2, GLE1, SCRIB, IFT43, DNAJB2, PM20D2, TXLNA, IP6K2, STIM2, NAP1L4, NADSYN1, RHBDF2, UBB, POLR3K, ZNF785, PITHD1, MAZ, MIPEP, TMEM138, PAQR6, ZNF775, ZNF692, RHPN1, CISD2, CCDC66, SLC20A1, MTA3, DDX56, TVP23C-CDRT4, VPS72, CXXC1, ENY2, TADA2A, DDX11, COPS5, ICA1, ZNF589, SIRT5, CPAP, TROAP, FHIP2B, SNRNP25, GPX5, FAM114A2, SUV39H2, TSPAN5, FAIM2, DYNLT2B, HDAC11, SLC75A1, LYAR, NAIP, TMEM143, AJM1, SMUG1, TIMELESS, DDX50, HAUS3, NLGN2, PHF21A, TRA2B, TRIM38, ZNF12, NDUFA2, AKIP1, NXF1, SMG9, CAMK1, MED18, PPP1R35, LRRC14, WBP1, STRADB, IKBKB, USF2, VSIG10L, LRRC56, IL10RB, RPP25L, ZDHHC20, FHOD1, DAXX, SLC29A1, SUPT4H1, ZNF641, RWDD3, MBD3, PCNT, RGPD2, CHEK2, ZC3H11A, TTI1, FANCG, IDUA, AADAT, ENTPD2, PLAT, EED, PLEKHS1, ZSCAN21, DCAKD, HEMK2, H2AX, PREB, TLCD1, E2F4, TOMM6, KCNRG, TAPBPL, MAPK11, JOSD2, HEXIM1, HSF4, SH2B1, GPCPD1, ADAMTS13, DNASE1, TBC1D24, CFAP44, LBX2, FAM168A, LMBR1L, TMEM161A, QDPR, TTI2, CENPM, SETD4, MTMR11, CCDC191, BRD8, ZBED11, PIGV, ECI2, DNAL4, IGFBP2, XRRA1, SELENOH, NFS1, CCS, PRKACA, FCGBP, NAPB, ZNF226, C19orf44, FAM219B, MED28, MYPOP, RNF216, GALE, GEMIN6, ACYP1, IKBIP, UHRF2, RIC8B, OCEL1, PPP1R37, CLDND1, ENO3, PBX2, SLX4IP, IFT81, GPRC5D, PSRC1, ZCCHC9, NR6A1, TRMT112, GABBR1, MPLKIP, CCHCR1, NDE1, H1-10, POP5, SLC25A11, MANEAL, POLD1, KDM5C, NIT1, TAF10, DDTL, AARS2, GPR157, CDCA3, BICD1, PAN2, ANP32A, NFIX, IL17RB, PDCD6, UBE2H, ZNF747, HDDC3, PMS2, EPOR, ZFYVE28, ELMOD3, C11orf98, RMND5B, CHKB, ILKAP, WDTC1, NSD2, UCP2, CROCC, TMEM120B, ADCK5, MTRFR, BLOC1S5, SKIC2, CPT1B, RECQL5, CHD1L, TIMM8B, SRCIN1, HOXC9, CPLX1, TAF1D, PLA2G6, CTC1, ABHD17A, SEMA6B, ZNF7, ZNF222, PHF20L1, KIF18A, ZSCAN9, PSMG3, STIP1, MKKS, DNAJC15, SURF1, SETD6, DBF4B, BANP, NFRKB, TMEM42, THAP3, TRA2A, ASIC1, TONSL, HAUS4, ELP5, COPS7B, NFU1, EGFL8, HEXD, CCDC167, YAF2, ELAPOR2, KSR1, ANKRD52, ZBTB7C, TCFL5, MPV17, C2CD3, SAT2, DPCD, DCXR, NUP42, MAST2, NUDCD3, VRK3, DNAAF5, C8orf76, MTERF4, NES, MRPL13, DYRK4, NMRK1, HS6ST1, COG4, STK17A, INTS6L, EIF2B4, ATXN7L2, CHTF18, MFAP1, FBXO46, HS3ST1, PTPRO, ZNF768, HIKESHI, NRBP1, SPINDOC, DIP2A, LAGE3, TACC3, SNRPG, ZBTB49, FANCD2, KIAA0753, FAM193A, SYCE2, APBB3, DFFA, GBP6, ENKD1, FIZ1, CCDC24, MUS81, CENPI, ZBTB45, MRPS5, CRTAP, ARFGAP2, LIN37, GNB1L, PROC, CHMP4A, SPECC1L, ZCCHC8, PANK2, CEP164, ADD1, FAM220A, MICAL1, LRRC75B, CLDN15, LUC7L, AATF, FIRRM, RRAGA, ADCY6, ZNF337, THOC1, ACAD10, SUSD4, ZNF697, TRMT1, PIGQ, DNAJC19, S100PBP, CCM2, ZFHX3, HAX1, NDUFB3, MAN2A2, NUDCD1, IQCE, ZMAT5, WASHC3, ODF2, LRRC23, ZFTRAF1, RRAS, GRAMD4, ROBO3, MARCHF9, SUFU, CDC42SE1, CHST12, HSPE1, NGLY1, IL17RD, TTC33, NDUFA8, METTL23, LIPF, GMPPA, POLR2D, ATG16L2, TMEM141, MAEA, DTYMK, FASTK, UPK3BL1, HGH1, NDOR1, NR2F1, PILRB, NISCH, MAF1, SH3TC1, SETDB2, LYRM1, UTP3, PSMD4, RPP38, HSD17B8, PSIP1, TOP3A, IQCC, ATAT1, SPOUT1, OTUB2, SPOP, PDCD7, SEC23B, TEPSIN, RAB24, PCGF3, PDE6D, TYRO3, SUPT7L, GOLPH3L, UPF3B, STK36, SAFB, RABL2A, DPF2, ZNF227, UGT1A1, CYFIP1, ZNF544, ZNF230, ENTPD6, ZNF638, ATXN2, SLC26A6, STK33, TTL, PANO1, TKFC, GSDMD, TTLL4, MRPL17, KDELR2, AURKB, RAC2, SLC2A11, RBM14, H2AJ, QTRT1, RECQL4, KIN, ISG20L2, CCDC88C, MTLN, CNOT3, COX19, NEIL3, TBC1D3D, USP12, DMTF1, CCDC137, TMCO6, KAT2A, SNX27, PABPN1, PAQR4, ZNF397, SELENOW, THAP7, MEN1, GGT6, NBPF9, RANBP1, KRI1, SRSF7, ZNF830, RAB4B, WWC3, TSPYL2, NOL12, INTS11, MIOS, LBHD1, ZBTB48, R3HDM2, ZCCHC4, MTG2, MPHOSPH8, TBC1D3I, EXOSC2, IQCB1, TRAPPC4, RAD52, NACC2, EIPR1, PYCR3, NUS1, SLC20A2, NIPA1, PGP, APOL1, ITPKB, CACYBP, CPSF1, UTP23, LRRC37A, ZNF875, ZNF799, TP53I3, STRADA, NPHP4, ZFP41, SPIRE2, PAK1, WDR6, PHF14, TMEM223, SPINK1, NSUN6, MATCAP1, LRP8, FHIP1B, SNX17, ZNF343, ADM5, TM2D3, ZNF771, ARL4A, TRMT10B, PACRGL, ZNF609, ACTR3B, TSPAN13, ANKRD26, ZNF44, CWF19L2, MRPS9, AGAP5, TMEM86B, NBPF19, PKNOX1, SRSF6, FKBP15, MRPL36, RBAK, RGL3, EXOSC1, ZNF248, SEMA4C, FURIN, ACBD4, IFT27, DHRSX, NUP62, EXOSC4, RTKN, LPIN2, ZFP62, RBM5, EME1, GMPPB, CFAP119, ENGASE, LRRC37A2, NBPF20, AP4M1, PRR3, WDSUB1, TTC17, POLQ, TIMMDC1, FKBP11, FRA10AC1, RDM1, POC1A, LFNG, RNF167, SOX13, NAPRT, GLB1, MUTYH, PSMC3IP, MOV10, ZNF133, MYCBP, NR2C1, PIF1, PSPH, SLF1, F5, CUL7, CCDC18, NBPF8, MICAL3, PLCXD1, FANCA, SPRR1A, NAT14, HP1BP3, TNS4, CSAD, XPC, MRPL53, ATG4C, TLR4, STX18, SMYD4, ERLIN1, STOX1, SMG5, TULP3, UPK3BL2, REC8, ZC3H3, NSRP1, DNAJB4, IFT38, POLG, SHROOM1, CDK2AP2, ZFC3H1, ANKRD54, IGF2BP2, MRPS25, RUMY1, TMEM256, KCTD13, STX8, MOB3A, RBX1, SMIM29, SWI5, PRDX2, TERF2, DNAJC14, GINS4, CSKMT, SLC29A4, ARFRP1, DHPS, CDH24, ARID3B, RCC2, FGF18, BICDL1, GGT1, MIX23, CELF1, GTF2H4, RPUSD3, CFAP298, ZACN, DIS3L2, ETHE1, FBXL6, PRUNE1, C2orf72, IRF2BPL, TIMM17B, AGER, GKAP1, TRMT44, NGRN, NOL3, TMEM175, MORC4, TAF6, CWC25, NYAP1, DUT, CEP290, DNAJC22, SELL, HFE, GNA12, DZIP3, INTS3, AP3M2, NASP, DNAJA3, POFUT3, ZNF565, NPDC1, ADGRA3, MRM2, TBC1D3L, PYCR2, MLLT1, TUBA1B, WDR27, RCN3, ATG4B, HINT2, VCF2, DOK7, FARSA, SRR, NDUFAF1, TAF1C, NME3, PIH1D1, PARK7, VTN, EFNA4, CPVL, PABPC1L, AAAS, BTBD2, ZBTB46, ATRIP, MTFR1L, PWWP3A, FOXP4, TEFM, ZNF502, CERK, MPI, SRRM5, ZNF691, CALM3, CDK10, EFNB1, TUT4, MRPL24, DFFB, RBM4B, HOXC6, RAD51C, SNRNP35, NUBP2, SNRNP70, NFIB, KAZALD1, AGAP4, CENPO, RUSF1, DXO, THYN1, HARS2, CEP78, RNASEH2A, RRP8, RPAP1, PFDN6, IFT172, PARD6A, THOC6, PAXX, CAMK2N2, USP21, SCPEP1, TDRD7, DMAC1, ZNF235, EIF4A2, PAAF1, ELP6, DERPC, HNRNPA2B1, TTC4, ZBTB17, EMP3, ZNF688, MARCKSL1, SEMA4D, ETFB, CLSTN3, KLHDC9, IFI30, SAMD1, EMG1, COA3, ZNF862, FBXL16, NSL1, MRPS6, TFAP4, RRP7A, PRRT1, BOP1, TCTN1, RNASE1, VPS52, BCDIN3D, DNAJC21, CCDC61, DCAF13, TRIM41, RANBP10, DECR1, ZNHIT2, AGAP6, NCOA5, IRF3, HIF1AN, RGL2, TCEANC2, MAD1L1, TBC1D9, KLHL17, SHARPIN, RAD23A, ATG10, ZNF563, APOH, MYL5, WDR97, CSPP1, TRAF5, SMARCAL1, KNSTRN, ZNF606, HNRNPH1, HOOK2, SPATA33, CMC1, GFER, DYNLT2, PPOX, COPS6, KHDC4, MBNL3, FBXO10, AGO3, TAF12, COL27A1, LARS2, RDH5, TNFRSF25, PYGO2, GRIPAP1, HIRIP3, METTL3, TJAP1, GPAA1, RNASEH2C, SEC61A2, DMTN, ENTREP3, HMGN2, SLC29A2, FICD, CCDC22, XTBD1, MIB2, RAB11FIP3, EXD3, C6orf141, KIF24, RCCD1, SMARCC2, MLLT3, AARS1, BRICD5, KREMEN2, HPF1, PPFIA4, HYPK, ARID3A, PRKACB, MRFAP1, METTL15, TMEM184A, SPACA6, C21orf58, NEURL4, ZSCAN20, FN3KRP, ZC3H18, MAMDC4, GALK1, CTBP1, BANF1, SMG7, TCEAL8, ZC3H10, PACSIN3, SLC27A3, SS18L2, PMS1, KANK2, YJU2B, RAB28, VSIG2, SMCO4, NAA40, ZSWIM8, FGFRL1, EPS15L1, SLX4, NSMCE1, HDAC10, IFRD1, THAP11, BCS1L, INTS15, EHMT2, CSTPP1, CFAP36, MSANTD2, ZNF623, INO80E, MKS1, PCOLCE, DBNL, UQCC1, BST2, PNKP, JRK, DHX34, ST7L, RBM6, MEIS1, TMEM203, CDAN1, FAM53A, NUP37, PUF60, BRCA1, DTX3, SPCS2, CZIB, CENPX, PRPF38A, ST3GAL2, GARRE1, TMC6, NDUFAF3, POLR3D, RPS6KB2, NIF3L1, VPS28, CCZ1B, POLA2, PRPF3, MKRN3, RAD54L, CLK4, BOLA1, METRN, ABCD1, ZNF672, MIS12, KCTD6, NEMP1, U2AF2, CHLSN, ZC3H13, POLG2, STAT2, MRPL16, MTSS2, LUC7L3, GSTO2, NACC1, ZNF23, STX6, LRRC73, ANKS3, NBPF15, ZMIZ2, ABR, NRGN, C2orf81, CUEDC2, DROSHA, DAGLB, PCED1A, NCAPD3, SEMA4F, AKT2, TUBGCP6, FLNC, PPP2R3B, ZSCAN26, PRPF38B, NBPF14, EXOSC7, TAOK2, FBF1, GAMT, PODXL, STK25, GLI4
Column: mbio.00655-22-s0003.xlsx-AE_BART_T_vs_pc_T-Unnamed_1

Genes (720): MYBL1, DRAM2, ANKRD1, WDHD1, KLHL17, ZNF121, CBX1, JAG1, CEP85, NFATC3, RFWD3, NCAPD3, UPK2, PRRG1, ALOX5, HROB, MEIS2, GPX1, CDC25A, TUBB3, CDCA2, ARRDC4, PIMREG, RPS27L, HIPK2, PIF1, NPC1, PLK2, S1PR2, TNPO3, YRDC, JADE3, PTK2B, FGFR2, GPAT3, PLEKHA8, CLOCK, MIA, MCM4, CEP57L1, EML2, MICAL2, SLC35E4, SSR4, CMC2, RBM38, PTPN11, MTO1, APOBEC3G, CKS2, USP32, PHAF1, ADA, TCP1, FAM234B, MAPK11, HYAL1, NUP98, RHEBL1, NUP205, KIF20A, NARS1, CSE1L, TMEM191B, DBF4, BBC3, MSH6, LARS1, PFDN2, RPUSD3, TPX2, POLR3D, NUP153, ZNF488, FBXO6, YBX1, PIDD1, PSMC3IP, MTHFD2, AHCY, TRAM2, CHI3L1, SGO1, LY6D, C1orf53, USP31, LSM4, IDH3A, UAP1, TRIM11, SLC3A2, LONP1, KLK6, B3GNT2, GLS, ERCC6L, AFAP1, USP53, SH2B3, TUBB, MYO1E, NACC2, FBXW7, ASAP1, SMNDC1, ITPRIP, IGSF3, INPP4A, CKS1B, PLCD3, CYTH3, RARG, HJURP, CPNE7, WDR27, MEIS3, LGALS3BP, UBXN7, CCNG1, TLE5, ETFA, EIF2S3, RIPOR1, LYRM1, CDT1, DHRS2, SHC1, IGF1R, NLN, CDC20, TRAPPC6A, ZNF768, SERPINB5, UNC5B, VDAC2, FANCE, TAF1D, DIPK1A, LTBP3, STAT5B, CITED2, SYT7, PAWR, DCUN1D3, RUMY1, APRT, FANCB, CCNF, MARS1, TMPRSS13, RABGGTB, FAS, GTF2E2, SNTB2, MED12L, PSAT1, RRM2B, MDM2, SCRIB, IFRD1, RFC2, NFIX, TNFSF13, MELK, AEN, SLF1, KPNA2, HRNR, NOC2L, ISG15, SEC23B, ORC6, OTUD3, SMIM13, AUNIP, SACS, ME2, AHCTF1, AKR1B1, KIF2A, NFAT5, C4BPB, TENM3, PRSS35, NFIB, ATXN2, OS9, COA6, DUSP2, BUB1, PRDM1, RNF44, ETHE1, CEBPG, CIAO2B, SLCO4A1, TOPBP1, ARHGAP11A, BAK1, RUMY4, SEPTIN10, ARAP1, MTF2, SGTB, TRIM15, AURKA, APEX2, KREMEN2, NOCT, TRRAP, NOM1, SULT1C4, RHOF, NEIL3, HSPD1, G6PD, AK6, PSIP1, TNNT1, RB1CC1, PLCXD1, RBMS2, ACTA2, ABCB6, HSPA9, NCS1, CDCA5, PLEKHG5, EGFR, FBXO5, TNFRSF10A, RTN4RL2, ITGA5, STK17A, ANKRD27, SYTL3, CDCA8, AHNAK2, HAUS4, ASTN2, KLC3, TARS1, CDC6, PLSCR3, ZNF697, ZGRF1, SAC3D1, CNTNAP1, ADCY7, TNIK, STK26, CENPM, CEP152, LPCAT1, GAN, TTC39C, BICD2, MYH4, ICAM4, SMURF2, KRTAP3-1, MCM8, AURKB, CCT8, CCT4, CYSRT1, TRAP1, PROSER2, CFAP298, ZNF106, MYL7, MAP4K2, GABARAPL1, TEX19, TESC, LIG3, ARHGAP29, PPM1J, ATAD5, CACNG6, CADPS2, GLI2, NOTCH1, POC1A, AARS1, TK1, RUMY2, HIC2, GCLM, RHOV, LYPD6B, RGS16, UBAP2, PPM1M, ARID3A, TOP3A, KNSTRN, CALD1, BAX, TTI1, PVR, CNTNAP2, GALNT6, URB1, ZNF710, DOT1L, BOLA3, MIB1, SLC4A7, NRP1, MGAT4A, PRRC2A, PRAG1, CREG2, TRIM28, CBARP, LGALS7B, TUBE1, SEMA5A, PLEKHF1, VGLL4, GLA, FAM234A, CISD1, ZBTB18, ADGRE5, YARS1, WDR62, MICB, GPR35, MOSPD1, MRPL39, TEAD1, NID1, DUSP14, ZNF695, RRAS, GJB5, RANGAP1, IER5, ACOT7, PKIB, GARRE1, ITGA2, HID1, ALPP, UBA6, JPT1, KIF18A, EDAR, EDA, CELF1, IPO7, PXK, EFNB1, ITGA7, ZMYND19, PLCXD2, FDXR, TEAD3, RAB40B, SMG1, FOXO1, CSNK2A3, IPO11, ABL2, JADE1, ECT2, AGO2, CEP76, CDK7, SYDE2, GAST, KPNA6, MTHFD1L, EZH2, INPP5D, SEMA6B, TRIM6, C18orf54, CDC25B, DTL, MYO5A, COL4A1, CEP78, DHPS, NUDT15, SLC7A7, POLR1G, POLQ, PRKAB2, PTPN14, NDE1, SAV1, TUBGCP4, CEP120, KIF2C, MRPS30, IGF2BP3, SRGAP2, ZNF724, RIC1, RAD54L, ADGRL1, RNASEH2A, FHOD1, TCP11L1, MPRIP, MRPS27, ZNF358, FLNA, WRAP73, ALPG, SNAI1, STRIP2, CBL, MALL, SH3BP1, SAMD4A, GPC2, MTF1, XKR8, DNAL4, ZBTB7C, CHD1, SFN, KIF23, FLG, PTTG1, ESYT1, MYC, FLNB, PDHX, ZNF296, UBE2M, CCN2, NUP155, INPP5B, NLGN2, CRKL, ACLY, ZNF492, SLC27A2, UBE2C, SACK1D, HSF2BP, SNAI3, MARCKS, ZSWIM5, MSRA, TCOF1, EPAS1, STK11, CCNB1, CATSPERQ, NAA15, GXYLT1, LRP11, UBASH3B, TMEM68, RAP1GAP2, PSD4, DNAJC4, MICALL1, SESN2, DDB2, UBE2S, TRIM35, LTBP2, PLPP1, DNAJA2, ARG2, HEG1, PPM1D, RUMY3, PRKDC, SRGAP2C, LY6G6C, CCNB2, NXN, FANCD2, FOXK1, NCAPD2, PHLDB2, HCFC1, EIF2S3B, KIF13B, HDAC2, PPFIBP1, SLC31A2, TNFRSF25, HSPB8, CD274, PCNT, HOXB9, AHNAK, KIAA0040, KRT71, DEPDC1, NOL6, OPRL1, VANGL2, PPP1R13B, COLGALT1, GRPEL2, DNMT3B, GADD45B, STIP1, GRHL3, OTUD4, SYTL1, ID3, STARD4, CHTF18, UPK3BL1, GMNN, CHERP, TOR1AIP2, NDUFS7, NTF4, NUDCD1, UBR4, NACC1, GGH, SH3KBP1, PCK2, TRMT11, FCGRT, PLK4, HOXB8, TMEM278, PDHA1, LYPD6, WNT10B, CORO6, SPRR2D, ACD, SERTAD2, PLCH1, CHEK2, ASCC3, DNMT1, CEL, NEK2, LIMS4, PSRC1, POLH, PWP2, DBF4B, PPAT, PMAIP1, POLD1, S100PBP, IGSF9B, ZMIZ1, KRTAP2-3, GCNT3, DES, RAD23A, STOX1, FBXO22, GNB1L, CDC34, DR1, RAD51C, SOWAHC, POLR3G, SLC25A19, PDLIM5, CARS1, SLC48A1, RDM1, SALL4, SMC4, TMEM52, ERCC2, DYNC1H1, GTF3C1, TAMM41, RECK, POMZP3, BTBD19, ZNF114, CRLF3, RNGTT, PRPF3, PSPH, SLC1A5, SLC1A3, PRDX1, WWC2, TUBG1, XPO1, CPAP, CHAC1, FADS3, ARID3B, IGFL2, SMC1A, YPEL2, DENND1A, NEMP1, ADAM10, TLR4, FHL2, PPM1K, ID1, VCL, KIF18B, KIF21B, PRRC2C, GARS1, SPC24, TICRR, LIPG, HES4, NADK2, KNL1, CD63, PRIM2, TTC7B, METTL27, RCCD1, SNCG, ASNS, TACC3, PRF1, ORC3, CD55, SIPA1L2, DNAJC22, GRK6, EME1, PLSCR1, NUAK2, ADARB1, CD2AP, PLK3, SRGAP1, KAT6A, KIFC1, KLHL30, CKAP5, FGD3, TCF20, MND1, PAQR5, GART, MAP7D3, FOXK2, ELOVL1, GCH1, MAP3K21, GALK1, TBC1D2, NCAPG2, ADGRA2, FAM161A, EIF4EBP1, FOXP4, CDKN1A, EXOSC5, SOCS2, ATXN2L, CRIM1, RFC4, PM20D2, BLTP3A, KLHL5, STAMBPL1, EXO1, HOXB6, RHBDL1, CLPB, NDC80, MMS22L, GALNT10, SRGAP2B, PAIP2, PADI1, LPCAT4, HES2, TIMM29, HACE1, KIFAP3, MDC1, TTK, MUC13, UBE2T, TPRA1, TTC9C, PCDHB10, FBXO45, EVA1C, SUCLA2, BCL2L12, SUSD2, IL18, FAT1, CCNA2, MAP1B, MAD2L2, CCN1, ACVR2B, MCM10, PCNA, SLC38A1, NUP43, HMMR, UBR5, TAF3, MACF1, GOT2, EPPK1, YBX3, TOP2A, DDIAS, CTDSP2, WDR41, NDUFAF2
Column: mbio.00655-22-s0003.xlsx-ALL_T_vs_CL_if_individual-Unnamed_0; mbio.00655-22-s0003.xlsx-ALL_T_vs_CL_if_individual-Unnamed_1

Paper: PMC9239068 (part 6 of 6)
